Source: Rummagene, which extracts columns of genes from supplementary tables. Genes are given as human symbols even where the study used another organism, and not in the table's order.

Genes (14): PIKFYVE CREBBP CRYGC CRYBB1 NHS EPHA2 CRYAA PITX3 PAX6 BMP4 GCNT2 MIP CYP1B1 BCOR
Column: HUMU-2026-4035027-s002.xlsx-Sheet1-Unnamed_11; HUMU-2026-4035027-s003.xlsx-Sheet_1-Unnamed_1

Paper: PMC13673294
